Paper: PMC10763289
Source: Rummagene, which extracts columns of genes from supplementary tables. Genes are given as human symbols even where the study used another organism, and not in the table's order.

Column: 12920_2023_Article_1785.nxml--GENE
Caption: transcription of mRNA was accomplished using the EvoM-MLV reverse transcription kit (Accurate Biology, China) [**1**]  The primer sequence of 6 genesBAK1ReverseNUPR1VCPRHBDD2MBTPS2EIF2AK3
Genes (6): MBTPS2, VCP, EIF2AK3, BAK1, NUPR1, RHBDD2
